Paper: PMC7300384
Source: Rummagene, which extracts columns of genes from supplementary tables. Genes are given as human symbols even where the study used another organism, and not in the table's order.

Column: main.nxml--A
Caption: information on nuclear epigenetic factors localising to mitochondria (blue), see the main text and **Table 1**  Crosstalk between mitochondrial and nuclear enzymes affecting epigenetic pathways. (A) Metabolic enzymes predominantly generating metabolic intermediates in the mitochondria (mt) or cytoplasm (cyt) regulate epigenetic processes in the nucleus (nuc). (B) Epigenetic enzymes utilising metabolic intermediates have well-defined nuclear functions, translocate to mitochondria, and affect mitochondrial functionMetabolic enzymePDCCitrate synthetaseAC02IDH3α-KGDHFumaraseGDH1ACSS2ACLYBEpigenetic enzymeMOFGCN5SIRT3HDAC1HDAC7DNMT1TET1/2
Genes (10): ACLY, ACSS2, DNMT1, GLUD1, HDAC1, HDAC7, KAT2A, KAT8, PDC, SIRT3
